Paper: PMC10328805
Source: Rummagene, which extracts columns of genes from supplementary tables. Genes are given as human symbols even where the study used another organism, and not in the table's order.

Column: mmc3.xlsx-ST7-Supplemental_Table_7_Summary_of_estimated_Mendelian_randomization_MR_effects_of_drug-targeted_genetically-predicted_gene_expression_GPGE_on_natural_hair_color
Caption: Supplemental_Table S1
Genes (12): ACE BCL2 CACNA1A GCK HCN3 IKBKE KCNJ11 MAPK3 OPRL1 SCN3A TAP2 TH
